Paper: PMC9729304 (part 20 of 25)
Gene lists read by software from the paper's tables and supplementary files (Rummagene). Names were converted to human gene symbols, whatever the organism studied; row order is not kept.

Column: 41467_2022_35043_MOESM8_ESM.xlsx-ACI_Control_cluster9-gene
Caption: cell expressing G2/M cell cycle phase markers (G2/Mhigh) or progenitor-like cells expressing alveolar markers (Elf**5**)  Supplementary Dataset 5
Genes (1142): ABHD14B, ABHD17A, ACAA2, ACACB, ACAT1, ACLY, ACP5, ACSM3, ACTB, ACTN1, ACTN4, ACTR10, ADAMTS1, ADAMTS9, ADD3, ADGRA3, ADH5, ADI1, ADIPOR1, AHNAK, AIG1, AK3, AKR1A1, AKR1B1, AKR7A2, ALCAM, ALDH2, ALDH7A1, ALDOA, ALDOC, ANAPC11, ANKRD11, ANP32B, ANXA1, ANXA2, ANXA4, ANXA5, ANXA7, AP2M1, APEX1, APH1B, APP, APRT, AQP5, AR, AREG, ARF3, ARF4, ARF5, ARFGAP3, ARG1, ARL6IP1, ARL6IP4, ARPC1A, ARPC1B, ARPC3, ARPC4, ARPC5L, ARRDC4, ASH1L, ATF3, ATIC, ATOX1, ATP2A2, ATP5F1A, ATP5F1B, ATP5F1D, ATP5F1E, ATP5IF1, ATP5MC1, ATP5MC2, ATP5MC3, ATP5MF, ATP5MG, ATP5MK, ATP5PD, ATP5PF, ATP5PO, ATP6V0B, ATP6V0C, ATP6V0E1, ATP6V1B1, ATP6V1B2, ATP6V1D, ATP6V1F, ATP6V1G1, ATXN10, AVPI1, AZIN1, BAG1, BAIAP2, BAIAP2L1, BARX2, BASP1, BAZ2B, BCHE, BCKDHB, BCL7C, BEX3, BIRC2, BLOC1S1, BOK, BOLA2, BRD1, BRI3, BRK1, BSG, BST2, BTF3, BTN1A1, C1QBP, C4B, CABCOCO1, CACNA1C, CACYBP, CADPS2, CALD1, CALM1, CALR, CAMK1, CAPG, CARHSP1, CAVIN3, CBX3, CCDC88C, CCDC90B, CCN1, CCN2, CCND1, CCNI, CCNL1, CCT2, CCT3, CCT4, CCT5, CCT7, CD14, CD164, CD200, CD24, CD320, CD59, CD82, CD9, CD99, CDC42, CDC50B, CDK2AP1, CDK2AP2, CDK4, CDKN1A, CDO1, CENPB, CFI, CFL1, CGGBP1, CGN, CGNL1, CHCHD5, CHD6, CHD7, CHMP2A, CHMP3, CHMP4C, CHRAC1, CHST1, CHURC1, CIAO2B, CIB1, CIRBP, CITED1, CLCN3, CLDN3, CLDN4, CLDN7, CLIC1, CLNS1A, CLTA, CLU, CMPK1, CMTM7, CMTM8, CNBP, CNP, CNPY2, COA3, COA8, COBL, COL17A1, COL4A1, COL4A2, COL5A2, COMMD1, COMMD3, COP1, COPE, COPS4, COPS6, COPS7A, COPS9, COX14, COX17, COX4I1, COX5A, COX5B, COX6A1, COX6B1, COX6C, COX7A2, COX7A2L, COX7B, COX7C, COX8A, COXFA4, CPNE8, CRB3, CRCP, CREB3L4, CRIP2, CRLS1, CSN1S1, CSN3, CSNK2B, CST3, CSTB, CTPS2, CTSA, CTSB, CTSC, CTSH, CTSZ, CUTA, CXCL2, CYB561, CYB5A, CYBA, CYTH2, DAB2, DAD1, DAPK1, DBI, DCTN2, DCTN3, DDOST, DDT, DDX19A, DDX3X, DECR1, DHPS, DHRS4, DKK3, DLL1, DNAJA1, DNAJC21, DNAJC7, DNLZ, DNPEP, DOCK8, DPH3, DPY30, DSP, DST, DTD1, DTYMK, DUOX1, DUSP8, DYNLL1, DYNLRB1, DYNLT1, DYNLT3, ECI1, EDF1, EEF1A1, EEF1B2, EEF1D, EEF1G, EEF2, EGR1, EHD4, EHF, EID1, EIF1, EIF2A, EIF2B3, EIF2S1, EIF2S3, EIF3D, EIF3F, EIF3G, EIF3H, EIF3K, EIF3L, EIF3M, EIF4B, EIF4G3, EIF4H, EIF5A, EIF6, ELF3, ELF5, ELOB, ELOF1, EMC10, EMC6, EMD, EMP2, ENC1, ENO1, ENPP3, EPAS1, EPB41L2, EPCAM, EPS15, EPS8L2, ERG28, ERGIC2, ERGIC3, ERH, ERP44, ESRP1, ETFB, ETHE1, EVA1B, EVPL, EZR, FABP5, FAM162A, FAM174A, FAM184A, FAM20C, FAM241B, FAM32A, FAM89B, FASN, FAT1, FAU, FBLN2, FBXO32, FBXO6, FCF1, FDPS, FDX1, FERMT2, FIBP, FIS1, FKBP1A, FKBP2, FKBP4, FLNA, FLOT1, FNTA, FOXN3, FRG1, FRMD6, FRYL, FSTL1, FTH1, FXYD3, G0S2, GABARAP, GABARAPL2, GADD45G, GAPDH, GAS6, GATD3, GDF15, GDI2, GFUS, GGH, GHITM, GKAP1, GLO1, GLOD4, GLRX3, GLS, GNB2, GNG10, GNG5, GNL2, GOLGA4, GP2, GPC4, GPX1, GPX4, GRB14, GRINA, GRPEL1, GSTA4, GTF2A2, GTF2H5, GTF3A, GUK1, H2AZ2, H3-3A, H3-3B, H3-5, H4C2, HBEGF, HDAC1, HDGF, HDHD2, HES1, HIGD2A, HIKESHI, HINT1, HINT2, HM13, HMGN2, HNRNPA3, HNRNPAB, HNRNPU, HOMER2, HOOK1, HOPX, HSBP1, HSD17B10, HSD17B4, HSDL2, HSP90AA1, HSP90AB1, HSPA1B, HSPA8, HSPB1, HSPD1, HSPE1, ICA1, ID2, IDH2, IDI1, IER5, IFI27, IFITM2, IFITM3, IFRD1, IFT43, IGBP1, IGFBP5, IGSF10, IL33, ILK, IMP3, IMPDH2, INHBB, IQGAP2, IRS2, IRX3, ISG20, ITGA6, ITGB1, ITGB6, ITM2B, ITPA, ITPKC, IVD, JAG2, JMJD1C, JPT1, JTB, JUNB, JUND, KANK1, KCNH1, KIDINS220, KIT, KITLG, KLF5, KLF6, KLHL29, KMT2A, KRCC1, KRT18, KRT19, KRT7, KRT8, KRTCAP2, LAD1, LAGE3, LALBA, LAMA1, LAMB1, LAMB3, LAMC1, LAMC2, LAMTOR2, LAMTOR4, LAMTOR5, LAPTM4B, LBP, LCMT1, LCN2, LDHA, LDHB, LEFTY1, LGALS3, LGMN, LIFR, LIMA1, LMOD1, LPIN2, LPL, LRBA, LRP1, LRP6, LSM4, LSM8, LSR, LUZP1, MACF1, MACROH2A1, MAGED2, MAN2A1, MANF, MAP1LC3A, MAP1LC3B, MAP2K2, MAPKAPK3, MARCKS, MCTS1, MDFIC, MDH1, MDH2, ME1, MEA1, MED28, MERTK, MGP, MGST1, MGST2, MGST3, MIA, MICOS10, MICOS13, MIEN1, MLF2, MLPH, MOB4, MOCS2, MORF4L1, MPC1, MPC2, MPST, MPZL2, MRFAP1, MRPL12, MRPL14, MRPL15, MRPL16, MRPL17, MRPL18, MRPL20, MRPL21, MRPL23, MRPL24, MRPL27, MRPL30, MRPL32, MRPL4, MRPL52, MRPL53, MRPL54, MRPL55, MRPL57, MRPS12, MRPS14, MRPS15, MRPS16, MRPS18A, MRPS21, MRPS23, MRPS24, MRPS25, MRPS28, MRPS33, MRPS34, MRPS35, MRPS9, MSRB1, MSRB2, MSRB3, MT-ATP6, MT-CO1, MT-CO2, MT-CO3, MT-CYB, MT-ND1, MT-ND2, MT-ND3, MT-ND4, MT-ND4L, MT-ND5, MT-ND6, MTCH1, MUC15, MVB12A, MYB, MYH11, MYL12A, MYL12B, MYL6, MYLK, MYO5C, MYOF, NAA38, NABP2, NACA, NAP1L1, NAXD, NAXE, NCBP2, NCOR2, NDRG1, NDRG2, NDUFA11, NDUFA12, NDUFA13, NDUFA2, NDUFA5, NDUFA6, NDUFA7, NDUFA8, NDUFAB1, NDUFB10, NDUFB11, NDUFB2, NDUFB3, NDUFB4, NDUFB5, NDUFB6, NDUFB7, NDUFB8, NDUFB9, NDUFC2, NDUFS2, NDUFS3, NDUFS4, NDUFS5, NDUFS7, NDUFS8, NDUFV1, NDUFV2, NDUFV3, NECAP2, NEDD4, NEDD8, NENF, NEXN, NFAT5, NFKBIZ, NGLY1, NIBAN1, NINJ1, NKAPD1, NME1, NME2, NME3, NOL7, NOP10, NOP53, NPAS2, NPC2, NPDC1, NPM1, NRG1, NRP1, NSA2, NSFL1C, NT5E, NTAN1, NUCB2, NUDT14, NUDT2, NUDT21, NUTF2, OAZ1, OCLN, OGFRL1, OLA1, OLAH, ORAI1, OSMR, OST4, OSTC, OTUB1, OXA1L, P4HB, PA2G4, PABPC4, PABPN1, PAFAH1B3, PAICS, PAIP2, PAM16, PARK7, PDAP1, PDCD4, PDCD6, PDIA3, PDK4, PEBP1, PEG3, PFDN1, PFDN2, PFDN5, PFN1, PGAM1, PGK1, PGLS, PHB1, PHF5A, PHLDA1, PHPT1, PIGP, PIGT, PIK3R1, PIN1, PKIB, PLA2G12A, PLAAT3, PLAC8, PLEC, PLEKHJ1, PLET1, PLIN2, PLP2, PLPP2, PLSCR1, PLXDC2, PMEPA1, PMVK, PNKD, PNP, PNRC1, PODXL, POF1B, POLD4, POLR1D, POLR2E, POLR2J, PPDPF, PPIA, PPIB, PPL, PPP1CA, PPP1R12A, PPP1R14B, PRDX1, PRDX2, PRDX3, PRDX4, PRDX5, PRDX6, PRELID1, PREX2, PRKRA, PRLR, PRMT1, PRP4K, PRR13, PRR27, PRSS22, PSENEN, PSMA1, PSMA2, PSMA3, PSMA4, PSMA5, PSMA6, PSMA7, PSMB1, PSMB10, PSMB2, PSMB3, PSMB4, PSMB5, PSMB6, PSMB7, PSMB9, PSMC2, PSMD12, PSMD4, PSMD6, PSMD8, PSME1, PSME2, PSMG4, PTGDS, PTGES3, PTMA, PTMS, QSOX1, RAB11A, RAB11FIP1, RAB17, RAB20, RAB25, RAB2A, RAB3D, RAB5C, RAB5IF, RABAC1, RACK1, RALY, RAN, RANBP1, RANBP2, RASEF, RASL10A, RASSF1, RBM17, RBM3, RBM8A, RBP1, RBX1, RELN, RER1, RERE, RHOA, RHOV, RHPN2, RIDA, RNASET2, RND1, RNF5, RNF7, RNH1, RNPEP, RNPS1, ROMO1, RPL10, RPL10A, RPL11, RPL12, RPL13, RPL13A, RPL14, RPL15, RPL17, RPL18, RPL18A, RPL19, RPL22L1, RPL23, RPL23A, RPL24, RPL26, RPL27, RPL27A, RPL28, RPL29, RPL3, RPL30, RPL31, RPL32, RPL34, RPL35, RPL36, RPL36A, RPL36AL, RPL37A, RPL39, RPL4, RPL41, RPL5, RPL6, RPL7, RPL9, RPLP0, RPLP1, RPP21, RPS10, RPS11, RPS12, RPS15, RPS15A, RPS16, RPS17, RPS18, RPS19, RPS19BP1, RPS2, RPS20, RPS21, RPS23, RPS24, RPS25, RPS27, RPS27A, RPS27L, RPS28, RPS29, RPS3, RPS3A, RPS4X, RPS5, RPS7, RPS8, RPSA, RSL24D1, RTCB, RTRAF, RWDD1, RYK, RYR3, S100A10, S100A11, S100A16, S100A6, SAE1, SAMM50, SAP18, SBDS, SCAND1, SCARB1, SCNN1B, SCNN1G, SCP2, SDC2, SDF2, SDF4, SDHB, SDHC, SEC61B, SEC61G, SELENOF, SELENOH, SELENOK, SEM1, SEMA5A, SERF2, SERP1, SERPINB5, SERPINB9, SERTAD1, SF3B5, SH2D4A, SH3BGRL3, SH3GLB1, SHANK2, SHROOM3, SKP1, SLC14A1, SLC1A1, SLC25A11, SLC25A3, SLC25A39, SLC25A4, SLC25A5, SLC38A2, SLC50A1, SLC6A14, SLC6A6, SMAGP, SMARCA2, SMIM14, SMIM22, SNAPIN, SND1, SNORC, SNRPB2, SNRPC, SNRPD1, SNRPD2, SNRPD3, SNRPE, SNRPF, SNX6, SOD1, SON, SORBS1, SPCS1, SPCS2, SPINT2, SPOP, SPTBN1, SPTBN2, SQOR, SRA1, SREBF1, SRP14, SRP9, SRRM2, SS18L2, SSR2, SSR4, SSU72, ST13, ST14, STARD10, STARD3, STK39, STMN1, STRBP, STUB1, SUGT1, SUMO1, SUMO3, SUPT4H1, SVIL, SWI5, SYF2, SYNM, SYS1, TAF10, TAF3, TAGLN2, TALDO1, TAX1BP3, TBCA, TC2N, TCEAL8, TCEAL9, TCP1, TECR, TEX261, TEX9, TF, TFG, TGFB3, TGFBR3, THBS1, THOC7, THRSP, TIMM13, TIMM17A, TIMM23, TIMM8B, TIMP1, TKT, TLCD4, TLL1, TLN1, TMA7, TMBIM6, TMED10, TMED2, TMED3, TMED9, TMEM134, TMEM147, TMEM14C, TMEM150C, TMEM160, TMEM176A, TMEM176B, TMEM179B, TMEM208, TMEM254, TMEM256, TMEM42, TMEM50A, TMEM59, TMOD3, TMSB10, TMSB4X, TNFRSF21, TNFSF10, TNRC18, TOMM7, TP63, TPM1, TPM4, TPRG1L, TPT1, TRAF4, TRAM1, TRAPPC2L, TRAPPC3, TRAPPC5, TRAPPC6A, TRAPPC6B, TRIAP1, TRIM2, TRMT112, TRMT6, TSEN34, TSLIG1, TSPO, TUBA1B, TUBB, TUBB2A, TUBB4B, TUSC3, TXLNG, TXN, TXNDC17, TXNIP, TXNL4A, UBA52, UBE2L3, UBE2M, UBE2S, UBL5, UBR5, UBXN1, UFC1, UFM1, UQCC3, UQCR10, UQCR11, UQCRC2, UQCRFS1, UQCRH, UQCRQ, UROD, USE1, UTP3, UTRN, VAMP3, VAMP8, VAPB, VAT1, VBP1, VCL, VDAC1, VDAC2, VDAC3, VKORC1, VPS13C, VPS28, VPS37B, VTCN1, WASHC3, WDR83OS, WFDC2, WNT4, WSB1, XBP1, XDH, YAE1, YBX1, YBX3, YWHAE, YWHAH, YWHAQ, ZBED5, ZBTB20, ZCRB1, ZFAND6, ZFP36L2, ZMAT2, ZMYND8, ZNF106

Column: 41467_2022_35043_MOESM8_ESM.xlsx-ACI_Control_cluster10-gene
Caption: cell expressing G2/M cell cycle phase markers (G2/Mhigh) or progenitor-like cells expressing alveolar markers (Elf**5**)  Supplementary Dataset 5
Genes (950): ABHD4, ACACB, ACADL, ACAT1, ACE, ACO2, ACOT1, ACP5, ACTL6A, ACTR3, ADAMTS18, ADAMTS9, ADGRL2, ADSS1, ADSS2, AFF4, AGRN, AHCY, AHNAK, AHR, AK2, AKAP12, AKR1A1, AKR1B1, ALDH1A3, ALPL, ANAPC5, ANKRD11, ANLN, ANO3, ANP32B, ANP32E, ANXA1, ANXA2, ANXA5, ANXA6, AP1S3, AP2M1, APEX1, APOC4, AQP5, AR, ARF5, ARG2, ARHGAP11A, ARHGAP29, ARHGAP31, ARHGAP8, ASH1L, ASPH, ASPM, ATAD2, ATAD5, ATF3, ATP13A2, ATP2B1, ATP5F1A, ATP5F1B, ATP5F1D, ATP5F1E, ATP5IF1, ATP5MC1, ATP5MC2, ATP5MC3, ATP5ME, ATP5MF, ATP5MG, ATP5PD, ATP5PF, ATP5PO, AURKB, BARX2, BAX, BCAM, BCAS2, BCHE, BCL7C, BEX2, BEX3, BGN, BIRC5, BMP7, BRCA2, BRD7, BRI3, BRICD5, BSG, BTF3, BTG1, BTG2, BUB1, BUB1B, BZW2, C1QBP, CALR, CALU, CAPN6, CAPRIN1, CBX3, CCDC34, CCDC88A, CCNA2, CCNB1, CCND1, CCND2, CCNL1, CCT2, CCT4, CCT5, CCT6A, CCT8, CD200, CD24, CD81, CDC20, CDC50B, CDCA3, CDCA7L, CDCA8, CDH13, CDH3, CDK1, CDK2AP1, CDK4, CDKN1C, CDKN3, CDO1, CEBPD, CENPA, CENPE, CENPF, CENPH, CENPW, CEP135, CEP55, CEP89, CFAP36, CFI, CFL1, CGN, CGNL1, CHCHD3, CHI3L1, CHST1, CHSY1, CIB2, CIT, CITED1, CKAP2, CKAP2L, CKAP4, CKAP5, CKB, CKS1B, CKS2, CLDN3, CLDN4, CLDN7, CLTC, CLU, CMTM5, CMTM7, CMTM8, CNIH1, CNIH2, CNN3, COL11A1, COL11A2, COL14A1, COL18A1, COL2A1, COL4A1, COL4A2, COL5A2, COL7A1, COL9A2, COL9A3, COMMD3, COPA, COPE, COPS2, COPS6, COPS9, COQ7, COTL1, COX4I1, COX5B, COX6A1, COX6B1, COX6B2, COX6C, COX7A2, COX7B, COX7C, COX8A, COXFA4, CPE, CPM, CRB3, CREM, CRLF1, CRYAB, CRYM, CSN1S1, CSN3, CSNK2B, CST3, CST6, CTHRC1, CTNND2, CTSH, CUTA, CXCL10, CXCL12, CXCL9, CYC1, CYCS, CYP1B1, CYP51A1, DAG1, DAPL1, DBI, DCLK1, DCTPP1, DDAH1, DDX5, DEK, DEPDC1, DGKZ, DIAPH3, DKC1, DLD, DLGAP5, DLK1, DNAJC15, DNAJC9, DNMT1, DOCK1, DOCK8, DPY19L1, DSC3, DSCC1, DSG3, DSP, DST, DSTN, DTL, DUSP6, DUT, DYNLRB1, DYNLT1, DYRK3, DZIP1, ECT2, EDF1, EEF1B2, EEF1G, EEF2, EGR1, EHF, EID1, EIF2S2, EIF2S3, EIF3F, EIF4A1, EIF4A2, EIF5A, ELF3, ELF5, ELOB, EMID1, EMILIN1, ENAH, ENO1, ENOX1, ENPP3, ENY2, EPHA4, EPRS1, EPS8, ERH, ERP29, ERRFI1, ESCO2, ETFB, ETS1, ETS2, ETV5, FAM162A, FAM89B, FAT1, FBLIM1, FBLN1, FBLN2, FBXO32, FHIP2A, FILIP1L, FJX1, FKBP10, FKBP3, FMOD, FOS, FOSB, FSTL1, G0S2, GALK1, GAPDH, GAS2L3, GAS6, GASK1B, GATA3, GCLM, GCSH, GDI2, GLO1, GLRX5, GLTP, GLUL, GNAI2, GOLM2, GOT2, GPC1, GPC3, GPI, GPM6B, GPNMB, GPX2, GPX7, GRN, GSS, GSTA4, GTF2H5, GTF2I, GUF1, H1-1, H1-2, H1-3, H1-4, H1-5, H2AC12, H2AX, H2AZ1, H2AZ2, H3-3A, H3-3B, H3-5, HAS2, HAS3, HDAC2, HDGF, HDHD2, HDLBP, HIBADH, HINT1, HK1, HK2, HLTF, HMGB1, HMGB2, HMGN2, HMGN3, HMMR, HNRNPA1, HNRNPA2B1, HNRNPA3, HNRNPAB, HNRNPD, HNRNPK, HNRNPL, HNRNPM, HNRNPUL1, HOPX, HRAS, HSD17B10, HSD17B12, HSP90B1, HSPA14, HSPA1B, HSPA4, HSPA9, HSPB1, HSPD1, HSPE1, IAH1, ID4, IDH1, IDH2, IDH3A, IFI27, IFITM3, IFT27, IGFBP2, IGFBP3, IGFBP4, IGFBP5, IGSF3, IL17B, IL33, ILF2, ILK, IMMT, IMPDH2, INCENP, INHBB, IPO5, IQGAP3, IRX4, ISYNA1, ITGA2, ITGA3, ITGA6, ITM2A, ITM2B, ITPRID1, JAG2, JAM3, JMJD1C, JPT1, JUN, JUNB, JUND, KANK4, KCNH1, KDELR2, KDELR3, KGD4, KHDRBS1, KIF11, KIF15, KIF20A, KIF20B, KIF22, KIF23, KIF4A, KIF5B, KIT, KLF5, KLF6, KLF9, KNL1, KNSTRN, KPNB1, KRT15, KRT18, KRT19, KRT5, KRT7, KRT8, KRTCAP2, LAGE3, LALBA, LAMA5, LAMB1, LAMB2, LAMC1, LARP7, LBP, LDHA, LDHB, LGALS3, LGALS7, LGR6, LHFPL6, LIG1, LMNB1, LMO1, LMO4, LPL, LRRC8C, LRRC8D, LRRN1, LSM3, LSM4, LSM5, MACROH2A2, MAGED2, MAL2, MAP1LC3A, MAP2, MAP4K4, MAPK8IP1, MARCKSL1, MATN2, MCM3, MCM4, MCM6, MDFIC, MDH1, MDH2, METTL9, MFAP3L, MGLL, MIA, MIS18BP1, MKI67, MLF1, MLKL, MLPH, MME, MMP2, MOCS2, MORF4L2, MPC1, MPST, MRC2, MRFAP1, MRPL12, MRPL15, MRPL17, MRPL18, MRPS15, MRPS21, MSRB1, MT-ATP8, MT-ND5, MTHFD1, MXD4, MYB, MYCBP2, MYEF2, MYH10, MYL12A, MYL9, MYO5B, MYO5C, MYOF, NAA38, NACA, NAP1L1, NASP, NAV2, NCAPG, NCAPH, NCK2, NCOA7, NDC80, NDRG2, NDUFA10, NDUFA11, NDUFA12, NDUFA2, NDUFA9, NDUFAB1, NDUFB10, NDUFB11, NDUFB5, NDUFB6, NDUFB7, NDUFB8, NDUFB9, NDUFC1, NDUFS2, NDUFS3, NDUFS4, NDUFS8, NDUFV2, NECTIN1, NEDD4, NID1, NME1, NME2, NNAT, NONO, NOP58, NPAS2, NPM1, NR1D2, NR4A1, NR4A2, NR4A3, NREP, NRG1, NRP1, NRP2, NRTN, NSD2, NSMF, NTN1, NUBP1, NUCKS1, NUCLEOLIN, NUDCD2, NUDT21, NUDT4, NUF2, NUSAP1, OAF, OAT, OAZ1, OCLN, OLA1, OLAH, OLFM2, OLFML2A, OSTC, OXA1L, OXCT1, P3H3, P4HB, PABPC1, PALMD, PAPSS1, PBX3, PBXIP1, PCDH18, PCDHGC3, PCLAF, PCP4, PDAP1, PDGFA, PDGFC, PDHA1, PDIA6, PDLIM4, PDLIM7, PDPN, PDZD8, PEBP1, PEG3, PELO, PENK, PFKP, PFN1, PGAM1, PGK1, PGLS, PGP, PHGDH, PHLDA1, PHLDA3, PHPT1, PIK3R1, PKIB, PKM, PKN3, PLAAT3, PLET1, PLK2, PLK3, PLK4, PLOD1, PLSCR1, PLTP, PLXNA2, PMPCB, PNP, PNRC1, PODXL, POF1B, POLA1, POLR3H, POSTN, PPFIBP1, PPIA, PPIAL4D, PPIB, PPIC, PPP1CC, PPP1R14B, PPP1R15A, PRC1, PRDX1, PRDX2, PRDX3, PRDX5, PRELID1, PREX2, PRICKLE1, PRIM1, PRKAR1A, PRKRA, PRLR, PRMT1, PRPF40A, PRR27, PSAT1, PSIP1, PSMA4, PSMA5, PSMA6, PSMA7, PSMB1, PSMB2, PSMB4, PSMB5, PSMB6, PSMB7, PSMC3, PTBP1, PTMA, PTMS, PTN, PTOV1, PTPN13, PTPRD, PTPRF, PTPRZ1, PTTG1, PTX3, RAB13, RAB17, RAB20, RAB5IF, RACGAP1, RACK1, RAD18, RAI14, RALGPS2, RAN, RANBP1, RANGAP1, RAPSN, RASEF, RASL10A, RBBP7, RBM3, RBP1, RCC2, RCN1, RCN2, RECQL, RELN, REXO2, RFC3, RFC4, RHOB, RHOBTB3, RHOJ, RHOV, RIDA, RNASEH2C, RNF7, RPL10, RPL10A, RPL13, RPL13A, RPL15, RPL17, RPL18, RPL18A, RPL23, RPL27, RPL27A, RPL28, RPL29, RPL3, RPL31, RPL32, RPL36, RPL36A, RPL36AL, RPL39, RPL4, RPL41, RPL6, RPLP0, RPP21, RPRML, RPS11, RPS12, RPS15, RPS15A, RPS17, RPS18, RPS2, RPS20, RPS21, RPS23, RPS24, RPS25, RPS27A, RPS28, RPS29, RPS3, RPS3A, RPS5, RPS6KA1, RPS8, RPSA, RRM1, RRM2, RTN4, RTRAF, RWDD1, S100A16, S100A6, SACS, SAR1A, SARNP, SAT1, SBSPON, SCD5, SCP2, SDC4, SDHB, SDHD, SEC11C, SEC61B, SEC61G, SELENOF, SELENOH, SEMA3A, SEMA3C, SEMA3D, SEMA6D, SERBP1, SERF2, SERPINE1, SERPINE2, SERPINF1, SERPINH1, SERTAD4, SF3B2, SGO2, SH2D4A, SHANK2, SIVA1, SLC12A2, SLC22A17, SLC25A10, SLC25A3, SLC25A4, SLC25A5, SLC37A3, SLC39A7, SLC6A6, SLC7A1, SLC7A3, SLC7A5, SMARCA2, SMARCC1, SMARCE1, SMC2, SMC4, SMIM22, SNRPA, SNRPD1, SNRPD2, SNRPD3, SNRPE, SNRPF, SNX18, SOCS5, SOD2, SPC24, SPDL1, SPINT2, SPRY1, SRGN, SRRM2, SRSF5, SSBP4, SSR2, SSR4, ST3GAL4, STAT3, STIM1, STMN1, STON2, SUCLG1, SWI5, TACC3, TAF3, TAF4B, TAGLN2, TAP1, TAS1R2, TAX1BP1, TC2N, TCP1, TDG, TECR, TES, TFDP1, TGFB3, TGOLN2, THOC7, THSD7A, TIMM23, TIMP3, TINAGL1, TKT, TLCD4, TLN2, TMCC3, TMEM14C, TMEM150C, TMEM200A, TMEM229A, TMEM54, TMEM59, TMEM59L, TMPO, TMSB10, TMSB4X, TNFRSF19, TNFSF10, TOMM20, TOMM22, TOP2A, TP53, TPD52L1, TPM1, TPM4, TPX2, TRIL, TRIM29, TRPS1, TSPAN3, TSPO, TTC3, TTK, TUBA1B, TUBB, TUBB6, TWIST1, TXN, TXNDC17, TXNDC5, TXNIP, UBA52, UBASH3B, UBC, UBE2C, UBE2S, UBL4A, UCP2, UHRF1, UPK1B, UQCR10, UQCRC1, UQCRC2, UQCRFS1, UQCRH, UQCRQ, USP1, VCAN, VCP, VDAC1, VDAC2, VMP1, VTCN1, WDR83OS, YBX1, YWHAE, ZFHX4, ZFP36, ZFP36L1, ZFP91, ZMIZ1

Column: 41467_2022_35043_MOESM8_ESM.xlsx-ACI_Control_cluster11-gene
Caption: cell expressing G2/M cell cycle phase markers (G2/Mhigh) or progenitor-like cells expressing alveolar markers (Elf**5**)  Supplementary Dataset 5
Genes (1128): AARSD1, ABCF2, ABHD2, ACAA2, ACP5, ACRBP, ACSL3, ACSL5, ACTA2, ACTG2, ACY1, ADD3, ADSL, AGPAT1, AGPS, AHCY, AIFM1, AK2, ALCAM, ALDH2, ALDH7A1, ALYREF, ANAPC11, ANAPC7, ANGPTL4, ANKRD28, ANLN, ANP32A, ANP32B, ANP32E, ANPEP, ANXA2, ANXA3, ANXA4, AP1S1, AP2S1, APEX1, APH1B, APIP, APMAP, APOE, APP, AQP5, AREG, ARFGEF3, ARG1, ARHGAP11A, ARHGAP18, ARHGAP19, ARHGAP26, ARHGAP8, ARHGEF28, ARL6IP1, ARMC10, ARPC5L, ARPIN, ARPP19, ARRB2, ARSB, ASF1A, ASF1B, ASPM, ATAD5, ATP2A3, ATP5IF1, ATP7B, ATR, AURKA, AURKB, AVPI1, AZI2, B2M, BAIAP2L1, BANF1, BAP1, BARD1, BATF, BCCIP, BCHE, BCKDHB, BCL2L12, BCO2, BEND5, BICDL2, BIK, BIRC5, BLM, BLMH, BLOC1S2, BLVRB, BOD1, BOLA1, BORA, BRCA1, BRCA2, BRCC3, BRD8, BRD9, BRIP1, BSG, BSPRY, BST2, BUB1, BUB1B, BUB3, BUD23, C2CD5, CADPS2, CALD1, CALM3, CANT1, CAPG, CAPN2, CAPN8, CARHSP1, CARS1, CASK, CASP3, CBFB, CBLC, CBR3, CBX3, CBX5, CCDC18, CCDC34, CCDC43, CCDC77, CCNA2, CCNB1, CCND1, CCNDBP1, CCNE1, CCNE2, CCNF, CCNL1, CCT8, CD44, CDC20, CDC25C, CDC27, CDC40, CDC50B, CDC7, CDCA2, CDCA3, CDCA8, CDK1, CDK2AP2, CDK5RAP2, CDKN2C, CDKN3, CDO1, CEACAM1, CEBPB, CEMIP2, CENPA, CENPC, CENPE, CENPF, CENPH, CENPK, CENPL, CENPM, CENPN, CENPP, CENPT, CENPU, CENPV, CENPW, CEP112, CEP135, CEP162, CEP192, CEP20, CEP250, CEP295, CEP43, CEP55, CEP57, CEP57L1, CEP70, CEP85, CEP89, CERS5, CETN2, CFAP20, CFAP298, CFH, CGN, CHAF1A, CHCHD1, CHCHD5, CHCHD6, CHD3, CHEK2, CHFR, CHST1, CHTOP, CIAO2A, CIP2A, CISD3, CIT, CITED1, CKAP2, CKAP2L, CKAP5, CKB, CKS1B, CKS2, CLCN3, CLDN3, CLDN4, CLDN7, CLIP2, CLN6, CLSPN, CMAS, CMPK1, CMSS1, CMTM8, CNN1, CNOT1, CNOT3, CNOT6, CNOT9, CNPY3, CNTRL, COA3, COBL, COL17A1, COL4A1, COL4A2, COMMD8, COQ5, COQ7, CORO1C, COX17, COX20, COX5A, COX7B, CP, CPAP, CRABP2, CRB3, CREB3L4, CRELD1, CRELD2, CRYL1, CSE1L, CSRP2, CTCF, CTNNBIP1, CTSE, CUEDC2, CWC15, CYB561, CYB5B, DAP3, DAZAP1, DBF4, DBI, DCAF1, DCTPP1, DDB1, DDT, DDX39A, DEPDC1, DEPDC1B, DERA, DERL2, DGAT2, DHCR24, DHFR, DIAPH3, DIP2C, DIS3L, DKC1, DLG3, DLGAP5, DMXL2, DNAJB11, DNAJC2, DNAJC9, DNASE2, DNMT1, DNPH1, DOCK5, DOHH, DPCD, DPH1, DPM2, DPY30, DSC2, DSCC1, DSN1, DST, DTYMK, DUSP10, DUSP4, DUT, EBP, EBPL, ECHDC1, ECT2, EDC3, EED, EFS, EFTUD2, EGR1, EHD4, EHMT2, EIF1AD, EIF2AK3, EIF2AK4, EIF2B2, EIF5A, ELF3, ELOF1, EMC8, EMP2, ENAH, ENHO, ENTPD6, EPB41L3, EPS15, ERBB2, ERCC3, ERCC6L, ERG28, ERH, ERI1, ESCO2, ESD, ESPL1, ESR1, ESRP1, EVPL, EXOC6, EXOSC7, EXOSC8, EZH2, EZR, F11R, FAM111A, FAM184A, FANCD2, FANCI, FANCM, FARSA, FBL, FBLN2, FBP2, FBXO32, FBXO5, FCF1, FDFT1, FDPS, FEN1, FERMT2, FGG, FGR, FH, FKBP2, FOXM1, FUT1, FXYD5, G2E3, GALNT12, GALNT7, GAR1, GART, GAS2L3, GAS6, GCSH, GDF15, GEN1, GFUS, GGH, GINS1, GINS2, GINS4, GLB1, GLTP, GMFG, GMNN, GNB2, GORAB, GP2, GPN1, GPSM3, GRB10, GRK6, GRN, GSR, GSTA4, GSTCD, GSTO1, GSTZ1, GTF2B, GTF3C6, GTPBP10, GTSE1, GUF1, H1-1, H1-10, H1-2, H1-3, H1-4, H1-5, H2AC12, H2AC20, H2AX, H2AZ1, H2AZ2, H2BC12, H2BC13, H2BC17, H3-3A, H3-3B, H3-5, H4C2, HADH, HASPIN, HAT1, HAUS3, HAUS4, HAUS6, HDAC1, HDDC3, HDGFL2, HEBP2, HID1, HINT1, HIRIP3, HJURP, HLTF, HMBS, HMGB1, HMGB2, HMGCR, HMGCS1, HMGN2, HMMR, HNRNPA2B1, HNRNPA3, HOMER2, HOOK2, HPF1, HSD17B11, HSD17B12, HSP90AB1, HSPBP1, HSPD1, HTATIP2, HTT, HYPK, ICA1, IDH3G, IFITM3, IFT122, IFT80, IGFBP2, IGFBP5, IGSF5, IGSF8, ILF2, IMMP1L, IMP4, INCENP, INHBB, IQGAP2, IQGAP3, ISG20, ITGA6, ITGB3BP, IVD, JPT1, KCNK1, KEAP1, KHDRBS3, KHSRP, KIF11, KIF14, KIF15, KIF18A, KIF18B, KIF20A, KIF20B, KIF22, KIF23, KIF2C, KIF4A, KIFC1, KLHDC10, KLHL22, KLHL5, KMT5A, KNL1, KNSTRN, KNTC1, KPNA2, KPNB1, KRT15, KRT17, KRT18, KRT5, KRT7, LAD1, LAGE3, LARP7, LASP1, LCMT1, LDLR, LEFTY1, LEPROTL1, LGMN, LIG1, LIN54, LMF2, LMNB1, LMNB2, LPAR6, LPCAT3, LRBA, LRRCC1, LSM1, LSM2, LSM3, LSM4, LSM5, LSM8, LSR, LXN, LYAR, LYPD3, LYRM2, LYSMD2, MACROH2A1, MAD2L1, MAL2, MAN2A1, MANBA, MAPK13, MASTL, MBNL3, MBOAT1, MBP, MCM3, MCM4, MCM5, MCM6, MCM7, MCM8, MCPH1, MCRS1, MDC1, MDK, MDP1, MED10, MED11, MED28, MED29, MEGF9, MELK, MERTK, MFGE8, MFSD6, MGST3, MINDY1, MIPEP, MIS18BP1, MKI67, MKKS, MLPH, MMP15, MMS22L, MND1, MNS1, MPC1, MPDZ, MPHOSPH9, MPND, MRPL11, MRPL13, MRPL14, MRPL18, MRPL21, MRPL22, MRPL27, MRPL28, MRPL30, MRPL32, MRPL35, MRPL37, MRPL38, MRPL4, MRPL42, MRPL54, MRPL58, MRPS10, MRPS12, MRPS14, MRPS15, MRPS16, MRPS18B, MRPS18C, MRPS21, MRPS22, MRPS24, MRPS26, MRPS28, MSH6, MSMO1, MSRB2, MT-CO1, MT-ND6, MTAP, MTCH2, MTCL1, MTHFD1L, MTREX, MTX1, MYB, MYCBP, MYCBPAP, MYEF2, MYH10, MYH11, MYL9, MYLK, MYO5C, MYO6, MYOF, NAA38, NAA40, NANS, NAP1L1, NCALD, NCAPD2, NCAPD3, NCAPG, NCAPG2, NCAPH, NDC1, NDC80, NDE1, NDUFA12, NDUFAB1, NDUFAF3, NDUFAF8, NDUFS5, NEDD1, NEIL3, NEK2, NEXMIF, NFATC2IP, NFU1, NHERF2, NIN, NIPSNAP1, NIPSNAP2, NIPSNAP3B, NME1, NME2, NMI, NOC2L, NOTCH1, NPTX2, NQO1, NRG1, NRM, NSD2, NT5DC2, NTHL1, NTPCR, NUCKS1, NUDC, NUDCD1, NUDCD2, NUDT2, NUDT21, NUF2, NUP107, NUP133, NUP205, NUP210, NUP37, NUP43, NUP85, NUP88, NUP93, NUSAP1, NUTF2, NXT1, ODF2, ODF2L, OGFOD3, OIP5, OLA1, OLFML2A, ORC6, ORMDL2, OSBPL6, OXR1, PA2G4, PAICS, PAK4, PAM, PANK2, PAQR5, PARL, PARP2, PARP8, PARPBP, PBDC1, PBK, PCCB, PCDH10, PCK2, PCLAF, PDHB, PDIA5, PDLIM1, PDZD11, PELP1, PGR, PHB1, PHTF1, PIK3CB, PIMREG, PITHD1, PKIB, PLA2G12A, PLAA, PLAAT3, PLAU, PLCB4, PLCL2, PLEK2, PLEKHH2, PLET1, PLGRKT, PLK1, PLK4, PLK5, PLP2, PLPP2, PMF1, PMM2, PMVK, PNO1, POF1B, POLA1, POLD2, POLD3, POLE, POLE3, POLR2A, POLR2B, POLR2G, POLR3G, POMT1, PON2, POP4, POR, PPA2, PPIC, PPIE, PPIH, PPIL1, PPL, PPM1G, PPP1CA, PPP1R1B, PPP2R2D, PPP5C, PQBP1, PRAG1, PRC1, PRIM1, PRKAB1, PRKAR2A, PRKAR2B, PRLR, PRNP, PRPF19, PRPF40A, PRPSAP2, PRR11, PRSS22, PRXL2B, PSIP1, PSMB9, PSMC5, PSMD14, PSMD2, PSMD5, PSMD8, PSME2, PSME3, PSMG2, PSMG3, PSPC1, PSPH, PTCD3, PTGES3L, PTK2B, PTMA, PTRHD1, PTS, PTTG1, PUS7, PYCR2, RAB25, RAB32, RAB3D, RACGAP1, RAD18, RAD21, RAD50, RAD51, RAD51AP1, RAMAC, RAMP2, RAN, RANBP1, RANGAP1, RAP1GAP, RARB, RARRES1, RARS1, RASEF, RAVER1, RBL1, RBM10, RBM15, RBM28, RBM43, RBMX, RBX1, RCC1, RCHY1, RDM1, REEP4, REXO5, RFC2, RFC3, RFC4, RFC5, RGS12, RGS3, RHOV, RIPPLY3, RNASEH2A, RNASEH2B, RNASEH2C, RNF121, RNF126, RNF181, RNF213, RNF5, RNPEP, ROGDI, RPA2, RPA3, RPGRIP1L, RPL18, RPL41, RPN2, RPRM, RPS4Y2, RRM1, RRM2, RUNDC1, RUVBL1, RUVBL2, S100A6, SACK1D, SACK1F, SAE1, SAMM50, SAPCD2, SASS6, SAXO6, SCFD1, SCNN1A, SCOC, SDF2L1, SDF4, SDHAF1, SEC13, SEC14L3, SELENOH, SERBP1, SERF2, SERINC5, SERPINB5, SF3A3, SF3B2, SFI1, SFRP1, SFXN3, SGO1, SGO2, SH2D4A, SH3GLB2, SHCBP1, SHISA8, SHTN1, SIDT1, SINHCAF, SIPA1L1, SIRT5, SIVA1, SKA1, SKA2, SKA3, SKIC2, SLC1A5, SLC25A10, SLC25A11, SLC25A39, SLC3A2, SLC50A1, SLC6A14, SLC75A1, SLFN13, SMARCA4, SMARCD2, SMC2, SMC4, SMDT1, SMN1, SNRNP40, SNRPA, SNRPA1, SNRPD1, SNRPE, SNRPF, SNRPG, SNX1, SOX15, SPARC, SPATA13, SPC24, SPC25, SPCS2, SPDEF, SPDL1, SPG7, SQLE, SREBF2, SRSF7, SSH2, SSR1, SSRP1, SSX2IP, ST14, ST3GAL5, ST6GAL1, STARD10, STARD3, STAT1, STC2, STIL, STK16, STK38, STK39, STMN1, STOML2, STRBP, SUMO4, SUPT16H, SYNGR1, SYT7, SYTL2, TACC3, TACSTD2, TAF10, TAF15, TAGLN, TAGLN2, TAMM41, TAPBP, TBC1D31, TBC1D8, TBX3, TCF19, TDG, TEAD2, TECPR1, TECR, TEN1, TERF1, TESC, TFAM, TFAP2B, TFG, TFRC, TGFBR3, THBS1, THOC1, THOC3, THOP1, THUMPD3, THYN1, TICRR, TIFA, TIMCC, TIMELESS, TIMM13, TIMP1, TIMP3, TIPARP, TJP3, TK1, TKT, TMC4, TMED4, TMEM109, TMEM126B, TMEM150C, TMEM164, TMEM205, TMEM223, TMEM256, TMEM47, TMEM54, TMEM63A, TMEM97, TMEM98, TMOD3, TMPO, TNFRSF21, TNFSF10, TOMM5, TOP2A, TOPBP1, TOR1AIP1, TOR1AIP2, TOX3, TP53I11, TPD52, TPM1, TPM2, TPM3, TPM4, TPX2, TRAF4, TRAIP, TRAP1, TRAPPC1, TRIM17, TRIM27, TRIM59, TRMT6, TRNT1, TROAP, TSG101, TSLIG1, TSPAN1, TSPAN13, TST, TTC13, TTC9, TTK, TUBA1B, TUBA4A, TUBB, TUBB4B, TUBG1, TUFT1, TXN, TYMS, U2AF2, UACA, UBA5, UBE2C, UBE2L3, UBE2L6, UBE2S, UBE2T, UBL4A, UBR7, UCHL5, UHRF1, UNC119B, UNC50, UNG, UPK3A, UQCC2, UQCRB, URM1, USP1, USP39, USP5, UTP14A, UXS1, VAPB, VDAC1, VMA12, VPS36, VPS37B, VRK1, VRK3, WDHD1, WDR18, WFDC2, WNK4, WNT4, WNT7B, XBP1, XPO1, XTBD1, YBX3, YWHAE, ZBTB18, ZBTB43, ZCCHC17, ZDHHC18, ZDHHC3, ZFP36L2, ZKSCAN1, ZNF496, ZNRD2, ZRANB3, ZW10, ZWILCH
